Paper: PMC7379325
Gene lists read by software from the paper's tables and supplementary files (Rummagene). Names were converted to human gene symbols, whatever the organism studied; row order is not kept.

Column: v1.xml-Table_6-Gene
Genes (7): GPATCH8 MYO9A PIEZO1 SOX6 TRAPPC2L ZNF341 ZNF778
